Paper: PMC12551186
Gene lists read by software from the paper's tables and supplementary files (Rummagene). Names were converted to human gene symbols, whatever the organism studied; row order is not kept.

Column: 13058_2025_Article_2131.nxml-Table_1-GENE
Genes (8): CCL17 CCL5 CCL7 CCR2 CX3CR1 CXCR2 GAPDH STAT3
